Paper: PMC8220715
Source: Rummagene, which extracts columns of genes from supplementary tables. Genes are given as human symbols even where the study used another organism, and not in the table's order.

Column: 12883_2021_Article_2233.nxml--Test
Caption: Some of these abbreviations are used in Tables 3 and **5**  Logistic regression models, sorted by p valueUni-variable models withp<0.05PD-L1EGFRNF1PD-1NTRK1LYL1IDH2PTCH1EGFRvIIIBest two-variable modelIntercept
Genes (9): CALR CD274 EGFR IDH1 IDH2 LYL1 NF1 NTRK1 PTCH1

Column: 12883_2021_Article_2233.nxml--NCBI
Genes (11): CALR CD274 EGFR IDH1 IDH2 LYL1 NF1 NTRK1 PDCD1 PTCH1 PTPN11

Column: 12883_2021_Article_2233.nxml--Model_term
Genes (7): CD274 EGFR IDH2 LYL1 NF1 NTRK1 PTCH1

Column: 12883_2021_2233_MOESM1_ESM.xlsx-key1-column
Caption: logistic modeling, which in all cases was far more significant than the predictor (see **Additional Files**)  Additional file 1 This is a spreadsheet in the Excel file format. It contains the following worksheets:title-page. The title of the manuscript and the author list.data1. The data-set used for analysis.key1. The key to data1 above.This file can be opened with any common spreadsheet software e.g. LibreOffice, Excel
Genes (609): ABI1 ABL1 ABL2 ACKR3 ACSL3 ACSL6 ADGRA2 AFDN AFF1 AFF3 AFF4 AKAP9 AKT1 AKT2 AKT3 ALDH2 ALK AMER1 APC AR ARAF ARFRP1 ARHGAP26 ARHGEF12 ARID1A ARID2 ARNT ASPSCR1 ASXL1 ATF1 ATIC ATM ATP1A1 ATP2B3 ATR ATRX AURKA AURKB AXIN1 AXL BAP1 BARD1 BCL10 BCL11A BCL11B BCL2 BCL2L11 BCL2L2 BCL3 BCL6 BCL7A BCL9 BCOR BCORL1 BCR BIRC3 BLM BMPR1A BRAF BRCA1 BRCA2 BRD3 BRD4 BRIP1 BTG1 BTK BUB1B CACNA1D CALR CAMTA1 CANT1 CARD11 CARS1 CASP8 CBFA2T3 CBFB CBL CBLB CBLC CCDC6 CCN6 CCNB1IP1 CCND1 CCND2 CCND3 CCNE1 CD274 CD74 CD79A CD79B CDC73 CDH1 CDH11 CDK12 CDK4 CDK6 CDK8 CDKN1B CDKN2A CDKN2B CDKN2C CDX2 CEBPA CEP43 CHCHD7 CHEK1 CHEK2 CHIC2 CHN1 CIC CIITA CLP1 CLTC CLTCL1 CNBP CNOT3 CNTRL COL1A1 COPB1 COX6C CREB1 CREB3L1 CREB3L2 CREBBP CRKL CRLF2 CRTC1 CRTC3 CSF1R CSF3R CTCF CTLA4 CTNNA1 CTNNB1 CYLD CYP2D6 DAXX DDB2 DDIT3 DDR2 DDX10 DDX5 DDX6 DEK DICER1 DNM2 DNMT3A DOT1L EBF1 ECT2L EGFR EIF4A2 ELF4 ELK4 ELL ELN EML4 EMSY EP300 EPHA3 EPHA5 EPHB1 EPS15 ERBB2 ERBB3 ERBB4 ERC1 ERCC1 ERCC2 ERCC3 ERCC4 ERCC5 ERG ESR1 ETV1 ETV4 ETV5 ETV6 EWSR1 EXT1 EXT2 EZH2 EZR FANCA FANCC FANCD2 FANCE FANCF FANCG FANCL FAS FBXO11 FBXW7 FCRL4 FEV FGF10 FGF14 FGF19 FGF23 FGF3 FGF4 FGF6 FGFR1 FGFR2 FGFR3 FGFR4 FGR FH FHIT FIP1L1 FLCN FLI1 FLT1 FLT3 FLT4 FNBP1 FOXA1 FOXL2 FOXO1 FOXO3 FOXO4 FOXP1 FSTL3 FUBP1 FUS GAS7 GATA1 GATA2 GATA3 GID4 GMPS GNA11 GNA13 GNAQ GNAS GOLGA5 GOPC GPC3 GPHN GRIN2A GSK3B H3-3A H3-3B H3C2 H4C9 HERPUD1 HEY1 HGF HIP1 HLF HMGA1 HMGA2 HNF1A HNRNPA2B1 HOOK3 HOXA11 HOXA13 HOXA9 HOXC11 HOXC13 HOXD11 HOXD13 HRAS HSP90AA1 HSP90AB1 IDH1 IDH2 IGF1R IKBKE IKZF1 IL2 IL21R IL6ST IL7R INHBA INSR IRF4 IRS2 ITK JAK1 JAK2 JAK3 JAZF1 JUN KAT6A KAT6B KCNJ5 KDM5A KDM5C KDM6A KDR KDSR KEAP1 KIAA1549 KIF5B KIT KLF4 KLHL6 KLK2 KMT2A KMT2C KMT2D KNL1 KRAS KTN1 LASP1 LCK LCP1 LGR5 LHFPL6 LIFR LMO1 LMO2 LPP LRIG3 LRP1B LYL1 MAF MAFB MALT1 MAML2 MAP2K1 MAP2K2 MAP2K4 MAP3K1 MAST1 MAST2 MAX MCL1 MDM2 MDM4 MECOM MED12 MEF2B MEN1 MET MGMT MITF MLF1 MLH1 MLLT1 MLLT10 MLLT11 MLLT3 MLLT6 MN1 MNX1 MPL MRE11 MRTFA MSH2 MSH6 MSI2 MSMB MSN MTCP1 MTOR MUC1 MUSK MUTYH MYB MYC MYCL MYCN MYD88 MYH11 MYH9 NACA NBN NCKIPSD NCOA1 NCOA2 NCOA4 NDRG1 NF1 NF2 NFE2L2 NFIB NFKB2 NFKBIA NIN NKX2-1 NONO NOTCH1 NOTCH2 NPM1 NR4A3 NRAS NRG1 NSD1 NSD2 NSD3 NT5C2 NTRK1 NTRK2 NTRK3 NUMA1 NUMBL NUP214 NUP93 NUP98 NUTM1 NUTM2B OLIG2 OMD P2RY8 PAFAH1B2 PAK3 PALB2 PATZ1 PAX3 PAX5 PAX7 PAX8 PBRM1 PBX1 PCM1 PCSK7 PDCD1 PDCD1LG2 PDE4DIP PDGFB PDGFRA PDGFRB PDK1 PER1 PGP PHF6 PHOX2B PICALM PIERCE2 PIK3CA PIK3CG PIK3R1 PIK3R2 PIM1 PKN1 PLAG1 PML PMS1 PMS2 POLE POT1 POU2AF1 POU5F1 PPARG PPP2R1A PRCC PRDM1 PRDM16 PRF1 PRKAR1A PRKCA PRKCB PRKDC PRRX1 PSIP1 PTCH1 PTEN PTPN11 PTPRC RABEP1 RAC1 RAD21 RAD50 RAD51 RAD51B RAF1 RALGDS RANBP17 RAP1GDS1 RARA RB1 RBM15 RECQL4 REL RELA RET RHOH RICTOR RMI2 RNF213 RNF43 ROS1 RPL10 RPL22 RPL5 RPN1 RPTOR RRM1 RSPO2 RSPO3 RUNX1 SBDS SDC4 SDHAF2 SDHB SDHC SDHD SET SETBP1 SETD2 SF3B1 SFPQ SH2B3 SH3GL1 SH3PXD2A SLC34A2 SLC45A3 SMAD2 SMAD4 SMARCA4 SMARCB1 SMARCE1 SMO SNX29 SOCS1 SOX10 SOX2 SPECC1 SPEN SPOP SRC SRGAP3 SRSF2 SRSF3 SS18 SS18L1 SSX1 STAG2 STAT3 STAT4 STAT5B STIL STK11 SUFU SUZ12 SYK TAF15 TAL1 TAL2 TBL1XR1 TCEA1 TCF12 TCF3 TCF7L2 TCL1A TENT5C TERT TET1 TET2 TFE3 TFEB TFG TFPT TFRC TGFBR2 THADA THRAP3 TLE3 TLX1 TLX3 TMPRSS2 TNFAIP3 TNFRSF14 TNFRSF17 TOP1 TOP2A TP53 TPM3 TPM4 TPR TRAF7 TRIM26 TRIM27 TRIM33 TRIP11 TRRAP TSC1 TSC2 TSHR TTL TUBB3 U2AF1 UBR5 USP6 VEGFA VEGFB VHL VTI1A WAS WDCP WIF1 WRN WT1 WWTR1 XPA XPC XPO1 YWHAE ZBTB16 ZDHHC2 ZMYM2 ZNF217 ZNF331 ZNF384 ZNF521 ZNF703 ZRSR2
